Source: Rummagene, which extracts columns of genes from supplementary tables. Genes are given as human symbols even where the study used another organism, and not in the table's order.

Genes (5): KRT1, KRT3, KRT4, KRT5, KRT7
Column: elife-55571-fig3-data1.xlsx-FIGURE_3-Unnamed_2
Caption: Data from electrophysiology experiments showing the relation of the G-V curves to the position of the nearest C-linker Tyr as depicted in Figure 3b

Paper: PMC7371421
